Paper: PMC3053261
Gene lists read by software from the paper's tables and supplementary files (Rummagene). Names were converted to human gene symbols, whatever the organism studied; row order is not kept.

Column: 1471-2164-12-128-S4.XLS-ELK1_target_genes-Additional_file_4_ELK1_and_HNF4α_binding_motifs_in_HNF4α-regulated_genes
Caption: By searching for ELK1 binding site in the HNF**4**  Additional file 4ELK1 and HNF4α binding motifs in HNF4α-regulated genes. This file shows the sequence and position of ELK1 and HNF4α potential binding sites in the group of HNF4α-regulated genes  Click here for file
Genes (363): ABCD1 ACOT13 ACSL1 ACVR2A ADAP1 ADCY1 ADCY3 ADGRL2 ADIPOR1 ADIPOR2 AGGF1 AIP AKAP17A ANAPC1 ANAPC15 ANAPC2 AP3S2 APBB2 APPL2 AQP9 ARAF ARHGAP10 ARHGEF10 ARIH2 ASF1B ATG5 ATP6V0D1 ATP6V1D ATP7A BAG1 BANF1 BIN3 BLM BOP1 BRD3 C10orf88 C11orf24 C3orf52 C8orf33 CABIN1 CALU CAMSAP2 CAMTA1 CARD8 CCDC90B CCDC92 CCNE2 CCT2 CD164 CDC37L1 CDC42EP3 CDC7 CDK17 CDK9 CENPQ CENPU CEP97 CIAO1 CLN8 COL4A1 COL4A2 COL6A1 COMMD10 COMMD8 COPS7A COQ10B COX6B1 COX7A2 COX7B COX7C CPT2 CRBN CREBZF CRYZ CSNK1G2 CSNK2A2 CST3 CSTF2T CUL3 CYREN DBR1 DCAF8 DDAH1 DDX60 DENR DNAJC24 DNAJC7 DPM2 EBNA1BP2 EDEM2 EEF1E1 EGR1 EID1 EIF2B1 EIF2S1 EIF3G EIF3J EMC8 EMG1 ETS2 ETV5 FBL FBXO28 FIG4 FKBP14 FOXG1 FUZ GABARAPL2 GATA2 GCHFR GFUS GLCE GLOD4 GLRX3 GLRX5 GNG5 GOLT1B GPAA1 GPS2 GSPT1 GSTA4 GTF3C1 GTPBP2 GYS1 H1-0 H2BC9 HDGFL3 HEXA HIF1AN HIP1 HMG20A HNRNPA0 HOMER3 HOXD11 HSD17B8 ICE1 ID4 IDH3A IFI16 IGBP1 IPPK JTB KANSL2 KBTBD2 KCMF1 KDM7A KHDRBS3 KLF3 KMT5A LANCL1 LAP3 LCN2 LEPROT LGR4 LIMS1 LITAF LPGAT1 LRFN3 LRPPRC LRRC14 LRRC49 LSM5 M6PR MAP3K8 MAPKAPK3 MED20 MED6 METAP2 METTL18 METTL3 MFAP1 MFSD1 MGST3 MICALL1 MINPP1 MKLN1 MMP14 MMP15 MOAP1 MON1B MRPL12 MRPL13 MRPL28 MRPS31 MSL1 MTCL1 MTERF1 MTTP MZT2B NAA40 NCBP1 NDUFB3 NELFB NELFE NFATC2IP NPAT NUP107 NUP133 NUP62CL NUTF2 NXT2 OGFRL1 ONECUT2 ORC1 ORC2 OSGEPL1 OSTM1 OTUD3 OXLD1 PCM1 PCYT1A PDAP1 PDIA4 PEX11A PGAP3 PGAP6 PIK3C3 PIP4K2B PLA2G12A PLSCR1 POLI POLQ POLR1E PPIH PPP1R11 PPP1R3C PPP1R7 PPWD1 PRDM4 PRICKLE4 PRKD1 PRPF31 PSMB7 PSMC1 PSMC2 PSMC6 PSMD7 PTBP3 PTDSS1 PTPRG PUS3 RABIF RBM12B RFK RGS7 RHOT2 RIOK3 RMDN1 RMND1 RNF130 RPL10A RPS16 RPS20 RPS25 RRAS RRP15 RSL24D1 RTF2 RUBCN RUVBL2 RWDD2B RXYLT1 SATB1 SCAMP1 SDF2 SEC24A SETD5 SH3GL2 SHC2 SHQ1 SHROOM2 SLBP SLC19A1 SLC20A1 SLC25A44 SLC25A46 SLC26A2 SLC2A10 SLC35A5 SLC4A1AP SMARCA5 SMCO4 SMG8 SMIM7 SMUG1 SMYD2 SNAPC5 SNRPE SPIN1 SPTLC2 SRBD1 SSBP1 SSNA1 STAT6 STEAP1 STIP1 STK38L STMN3 STOML1 SUPT16H SUPT6H TACC3 TAOK3 TDP2 TEFM TFB1M THAP10 TIMM10B TIMM8B TLE1 TM9SF3 TMEM127 TMEM258 TMEM50A TNFRSF1A TNPO3 TOGARAM1 TOMM40 TOP2B TOR3A TPRKB TRAPPC12 TRAPPC4 TRAPPC8 TRIB2 TRIM15 TRIM21 TRIM8 TRMT11 TRMT13 TSPAN31 TSR2 TTF1 TTLL12 TUBB6 TUBGCP4 TUT7 TWF1 TYW2 UBA6 UBE4A UCKL1 UFC1 URM1 USP8 VIM WBP11 WDR5B WDR77 XPNPEP1 YIPF2 YRDC ZFP36 ZFP69B ZKSCAN3 ZNF175 ZNF222 ZNF268 ZNF337 ZNF35 ZNF410 ZNF710 ZNF787

Column: 1471-2164-12-128-S1.XLS-Category_B_cytokine_only-Unnamed_1
Caption: dataset is available at the NCBI Gene Expression Omnibus http://www.ncbi.nlm.nih.gov/geo/ with the accession number GSE**1**  Additional file 1Genes that respond to the treatment of HNF4α knock-down and/or cytokines. This file includes four sub-tables showing the genes with significantly altered expression and fold changes in four categories (Category A to D)  Click here for file
Genes (570): A1CF ABHD17B ABHD5 ABLIM3 ABR ACAA1 ACD ADAM10 ADAM17 ADCY9 ADI1 ADM ADNP ADO ADSL AGBL5 AGFG2 AHCYL1 AHNAK AIRIM AKAP7 AKAP9 AKR1C3 ALAD ALAS1 ALDH1B1 ALDH1L1 ALDH7A1 ANKMY2 ANO10 ANXA9 APOA1 APOL2 ARHGAP35 ARHGEF28 ARHGEF3 ARID1A ARL4A ARL5A ARMC1 ASAP1 ASMTL ATOX1 ATP1B3 ATP2B1 ATRX AUNIP AUP1 AURKB AXL BAIAP2 BATF3 BAZ1A BCL3 BHMT2 BORA BRCA2 BRD7 BTBD2 C2 C3 CACYBP CAMKK2 CAND1 CAPN7 CASP4 CBR4 CCDC51 CCDC85B CCDC88A CCNB1 CCNJ CCNL1 CCNL2 CCT6A CD36 CD3D CD59 CDC20 CDC25C CDC27 CDC42BPA CDK16 CDK5RAP1 CDK6 CDT1 CENPE CES1 CFAP20 CHD1L CHEK2 CHI3L2 CHMP5 CHST15 CLDN1 CLMN CMPK1 CNGB1 CNN2 CNNM3 CNTRL COA1 COG4 COPE COTL1 COX4I1 CPAP CREBL2 CRIM1 CRYAA CSGALNACT2 CTCF CTNNBIP1 CXADR CXCL2 CXCL5 CXCL8 DAAM1 DAPK1 DARS2 DBF4 DCK DCPH1 DCTD DCTN6 DDI2 DDR1 DDX39A DECR1 DERA DERL1 DGUOK DHRS2 DHRS3 DHX30 DIAPH2 DISC1 DKK4 DNAJB14 DNMBP DNPEP DOK4 DPAGT1 DYNLT1 ECH1 ECI1 ECI2 EFCAB11 EHD4 EHHADH EIF5A2 ELP3 EMC3 EMP3 ENO1 ENPP2 EPB41L1 EPHB4 EPHX1 EPHX2 EPO EPOR ERBB2 ERG28 ERO1B ESD EXTL2 EZH2 F2 FAH FANCL FARS2 FASTKD1 FAXDC2 FBXL12 FBXO2 FBXO31 FCGRT FCHSD2 FGFR1 FH FHOD1 FKBP1A FLII FOXN3 FOXO1 FSCN1 FZD5 GABARAPL1 GADD45B GAREM1 GASK1B GATA4 GBE1 GCAT GCC1 GCFC2 GDI1 GFER GGCT GLDC GLT8D1 GOSR1 GPER1 GPSM2 GPX3 GRHPR GRM1 GRN GSTM1 GSTM2 GTF2E2 H2AZ1 HAAO HARBI1 HCAR3 HDAC1 HEATR3 HEG1 HIPK3 HIVEP2 HLA-A HMGB2 HMMR HPN HPS1 HPS4 HSF2 HYAL1 HYAL2 ICAM4 IER5 IFI35 IFITM3 IGFBP3 IKBKE IL15RA IL1R1 IL4R IL7 INAVA IQGAP1 IRF9 ITGB1 ITIH5 ITM2C ITPR1 ITPR2 JUNB KAT7 KAT8 KATNB1 KCTD20 KDR KHDRBS1 KHK KIAA0930 KIF14 KIF15 KIF22 KIF4A KIFC1 KLHDC2 KLRC3 KRABD4 KRT8 KYAT1 LAPTM4B LEMD3 LGMN LIG1 LIN7C LMAN1 LMCD1 LRRC41 LRRC59 LSM14A LTA4H LTBR LTN1 LYN MACROH2A2 MAD2L1 MAGED1 MAP2K3 MAP3K13 MARCKS MAST2 MBNL3 MELK METTL9 MFSD12 MICU1 MIS18BP1 MLH1 MMP1 MMP7 MPP1 MRPL16 MRPL46 MRS2 MRTFB MSRB2 MSX1 MT1E MT1F MT1G MT1HL1 MTAP MTCH2 MTERF3 MTRR MTUS1 MUTYH MVD MXI1 MYL10 MYO1E MZF1 NARF NARS2 NAT10 NCAPD2 NCAPG NCOA2 NDC80 NDUFB5 NEDD4 NEK2 NFKBIE NGLY1 NIPSNAP1 NME4 NNMT NQO2 NT5C2 NTHL1 NUBPL NUDT9 NUMA1 NUP153 NUP43 OARD1 OAT OGT ORC5 OSMR OXSR1 PAAF1 PALB2 PALMD PANK2 PARPBP PBK PBX3 PCLAF PCYT2 PDCD6IP PDE3B PDGFC PDHB PDIA5 PDLIM1 PDLIM3 PDSS2 PELO PFKL PGF PHF10 PHF11 PHKB PHLPP1 PIGL PIK3CB PIP5K1A PLCG1 PLCXD1 PLK4 PLLP PLTP PMAIP1 PMPCA POLR2E POMP PPARD PPCDC PPID PPP1R12A PPP4R1 PPP4R3B PRDX4 PRDX6 PRKCI PRKD3 PRLR PRMT2 PRMT7 PRODH2 PRPF40A PRSS22 PSMA1 PSMB3 PSME1 PTEN PTGES3 PTPA PTPRN2 PTRH2 PTTG1 PUM1 R3HDM1 RAB17 RAB1A RAB5IF RAD54L RAPGEF2 RARA RASSF4 RBBP8 RBX1 RCAN1 REC8 RELA RELB RFC1 RFC3 RFWD3 RFX7 RHOB RHOG RHOT1 RMI1 RND1 RNF126 RNF24 RNPEP RPA3 RPP14 RRP15 S100A3 SAFB SALL1 SAP130 SCN9A SDHC SEC61B SEC61G SEC62 SELE SELENBP1 SEMA3B SEMA3F SEMA4G SERPINA6 SERPINF2 SF3B2 SHCBP1 SHMT1 SHTN1 SKA1 SLC12A4 SLC1A2 SLC25A10 SLC25A38 SLC30A1 SLC31A2 SLC38A3 SLC39A1 SLC50A1 SMC2 SMS SNRPG SORBS3 SPC25 SPCS2 SPCS3 SPECC1L SPSB1 SRP14 SRRT SSR2 SSR3 STAP2 STAT5B STIL STT3A STX16 SULT1C2 SULT2A1 SYNC SYNE3 SYNGR3 SYPL1 TADA3 TBX10 TCAF1 TCF12 TDP1 TERF1 TEX264 TFDP2 TFEB TFPI2 TFR2 TGOLN2 THAP11 THOP1 TLN2 TMEM144 TMEM14A TMEM185B TMEM43 TMEM97 TMF1 TMT1A TNF TNFSF14 TNIP2 TNNC1 TOR1A TP53BP2 TPM1 TRAM2 TRIM14 TRIM36 TRIM44 TRMT112 TSPAN14 TTC3 TTPAL TUBGCP3 TULP3 TXN TXNDC9 TYMP TYRO3 UBE2D1 UBE2E3 UBE2G1 UBE3A UBXN4 UGP2 UGT2B4 USP1 USP11 USP16 USP18 UTP20 UTP25 VCAN VGLL4 VIL1 WIPI1 WWC1 WWP1 XRCC1 XRCC4 YES1 YPEL5 YWHAB ZC3H7B ZFP36L2 ZFX ZKSCAN1 ZNF217 ZNF232 ZNF273 ZNF395 ZNF443 ZNF512B

Column: 1471-2164-12-128-S1.XLS-Category_C_both-Unnamed_1
Genes (949): AAMDC AASDHPPT AASS ABAT ABCB4 ABCC2 ABCC6 ABCD3 ABCD4 ABHD6 ABLIM1 ACADVL ACAT1 ACSL1 ACSS3 ACTA2 ACTR1B ACVR1B ACY1 ADAT1 ADIPOR2 ADISSP ADK AGAP1 AGPAT1 AGPS AGR2 AHR AIFM1 AIMP1 AKAP1 AKAP11 AKR1A1 AKTIP ALDH4A1 ALDH9A1 AMD1 AMT AMZ2 ANAPC1 ANAPC13 ANAPC5 ANKRD11 ANKRD46 ANKZF1 ANPEP ANXA5 ANXA9 AP1M2 AP2S1 APBA3 APBB2 APEX1 APOBEC3C APOL1 APOM APPL2 APTX ARF4 ARFGAP3 ARG1 ARHGAP45 ARL6IP1 ARPC1B ARRB1 ARSL ASB8 ASB9 ASGR1 ATAD2 ATF3 ATF7IP ATIC ATP10D ATP1A1 ATP1B1 ATP5F1D ATP5IF1 ATP5MC3 ATP6V0B ATP6V0D1 ATP6V0E2 ATP7B ATP8A1 AURKA B2M BAG2 BARD1 BAZ2B BBLN BCAM BCAT1 BDH1 BDH2 BECN1 BEX3 BHLHE40 BICC1 BID BIK BIRC5 BIRC7 BLMH BLOC1S1 BLTP2 BPNT2 BRCA1 BRIP1 BSG BUB1B C11orf24 C11orf71 C1GALT1 C1orf50 C2CD5 C8orf33 CAAP1 CALU CAMK2N1 CAMTA1 CAPRIN1 CARD10 CARHSP1 CASD1 CASP6 CASP7 CAT CAVIN2 CBR1 CBX1 CCDC22 CCHCR1 CCN2 CCNA2 CCNB1IP1 CCNB2 CCNE1 CCNH CD151 CD24 CD59 CD63 CD83 CDC45 CDCA4 CDCA8 CDK17 CDK19 CDKN3 CDO1 CEMIP CEMIP2 CENPA CENPI CENPQ CEP43 CFDP1 CHCHD2 CHERP CHMP6 CIDEB CIDEC CKAP2 CLCN5 CLCN7 CLU CMTR1 CNTNAP1 COA3 COBL COBLL1 COG2 COL4A5 COQ10B COX11 COX17 COX6C COX7A2 COX7A2L CPS1 CPVL CREB3L2 CRIP1 CRLF1 CRNKL1 CROT CRTAP CRYL1 CSTF1 CTBP1 CTPS1 CTSL CUL3 CUTC CXCL1 CYBA CYC1 CYFIP2 CYP2J2 CYP4F12 CYREN DAZAP2 DCAF7 DCP2 DDX1 DDX21 DEF8 DENND1A DENR DEPDC1 DERL2 DGLUCY DHCR24 DHFR DHPS DHRS7 DHRS7B DHX30 DLC1 DLG3 DLGAP5 DLK1 DMXL2 DNAJA3 DNAJB4 DNAJC10 DNMT3A DNPH1 DOCK6 DONSON DPM2 DPY19L4 DRAM1 DSN1 DST DTL DUSP9 DUT DZIP3 EBAG9 EBP ECHS1 EDEM2 EED EFHD2 EHMT2 EIF2AK2 EIF3D EIF3K EIF4B EIF4EBP1 EIF6 ELF4 ELMO2 EML4 ENC1 ENPP1 EPAS1 EPHA2 EPM2AIP1 EPS8 ERBB3 ERMP1 ERO1A ETFA ETV4 EXOG EXOSC8 EXT1 F5 F7 FABP1 FADS2 FAM171A1 FAM50A FAM86B1 FAM8A1 FAN1 FARP1 FBXL14 FBXL15 FBXO42 FBXO7 FBXW11 FBXW4 FDFT1 FDPS FDXR FEM1C FEN1 FGL1 FIRRM FKBP3 FKBP9 FNDC3B FNDC4 FOS FOXA1 FOXRED2 FRAT2 FSTL3 FTSJ1 FUT3 FXN FXYD3 FZD4 G3BP2 G6PC3 GABARAP GABARAPL2 GADD45A GALNS GALNT11 GALNT2 GALT GAS2 GATA6 GCC2 GCKR GCNT3 GDE1 GDPD5 GFUS GGA2 GINS2 GINS3 GIPC2 GJB1 GLIPR1 GLO1 GLRX5 GLS2 GLUD2 GLUL GLYR1 GMDS GMNN GMPR2 GNA11 GNG10 GNG12 GNG4 GNG5 GOLT1B GOSR1 GPR35 GREB1 GRK5 GRSF1 GRWD1 GSDME GSN GSR GSS GSTM3 GTF3C1 GTPBP2 GTSE1 GUF1 GUK1 H3C10 H6PD HACD1 HAUS4 HBP1 HCFC1R1 HELLS HEXA HIBCH HIRA HJURP HK1 HLA-C HLA-F HLA-G HMG20A HMGN3 HNF1A HNRNPA0 HSBP1 HSD17B11 HSD17B2 HSDL2 HSPA13 HSPA2 HSPA6 HSPBAP1 HSPG2 HYPK IARS2 ICMT ID3 IDH1 IDI1 IER2 IER3 IFI6 IFIT3 IFNGR1 IFT38 IGF2BP3 IGFBP4 IGFBP6 IL11RA IMMT IMP3 INPP5A INPP5F IQGAP2 IRAK1 IRF1 ISCU ITGA10 ITGAV ITGB3BP ITGB5 ITIH1 ITPR3 IVD JMJD1C KAZALD1 KBTBD2 KDM5B KDSR KEAP1 KIF11 KIF18A KIF20A KIF23 KLF11 KLF9 KLHL24 KLHL27 KNTC1 KRT18 KRT23 KXD1 LAMB1 LAMP1 LAP3 LARS2 LASP1 LIAS LIMA1 LIMD2 LIME1 LIMK2 LIN7A LIPC LIPG LITAF LRP10 LRPPRC LRRC20 LRRC47 LSM3 LSM4 LSM5 LSR MACF1 MAD1L1 MAFF MAN2A1 MANSC1 MAOB MAP2K1 MAP2K2 MAP2K6 MAPK14 MARCKSL1 MBL2 MBNL2 MCAM MCHR1 MCM10 MCM2 MCM3 MCM4 MCM5 MCM6 MCM7 MDH1 MDK MED22 MEIS2 METTL18 MFF MGAT4A MIEF1 MMD MMP11 MORC4 MORF4L2 MPC2 MPG MRM2 MRPL17 MRPL18 MRPL23 MRPS11 MRPS17 MSH2 MSL3 MT1H MT1X MT2A MTARC2 MTG1 MTHFD1 MTIF2 MTMR2 MTR MTX1 MVP MYBL1 MYBL2 MYD88 MYDGF MYLIP MYO5C NAA40 NAGLU NANS NAP1L4 NAV2 NCAPD3 NCBP1 NCBP2 NDRG1 NDUFA1 NDUFA8 NEIL3 NEK4 NEK9 NELFE NEMP1 NF2 NFE2L1 NFE2L3 NFIL3 NFKB1 NFKBIA NFS1 NFU1 NHERF1 NID1 NINJ1 NIT1 NLRX1 NNT NOAZFP NOP56 NOS3 NPAS2 NQO1 NR1H3 NR1I2 NR2C2 NREP NSMF NUCB2 NUCKS1 NUDT6 NUP133 NUP50 NUP54 NUP85 OIP5 OLA1 OLFML3 ONECUT2 OPTN ORC1 ORC2 ORMDL2 OSGIN1 OXR1 P4HA1 P4HA2 PACSIN2 PAEP PAH PALS1 PANX1 PARP1 PARP2 PASK PAXBP1 PC PCCB PCK2 PCNA PCSK1N PCTP PCYOX1 PDCD5 PDCD6 PDE8A PDHX PDLIM2 PDZK1 PECR PELO PER2 PEX1 PEX11B PFDN2 PFKFB3 PFN1 PFN2 PGAP1 PGC PGK1 PGM1 PGPEP1 PGRMC2 PHACTR4 PHKA2 PIAS1 PIEZO1 PIGP PIK3C2B PIN1 PIP4K2B PIR PLAGL2 PLEKHA5 PLEKHO1 PLK1 PLOD3 PLS1 PLXNA2 PMVK PNMA1 PNPO POGLUT2 POLA2 POLD1 POLE2 POLQ POLR1E POLR2C POLR3E POLR3K PPFIBP2 PPM1D PPME1 PPP1R9A PPP2R5D PPT1 PPWD1 PRC1 PREP PRIM1 PRKAB2 PRKCA PRKCI PRMT1 PROM1 PRPS2 PRPSAP1 PSIP1 PSMA3 PSMB10 PSMB4 PSMB8 PSMB9 PSMC6 PSMD8 PSPH PTPN4 PTPRF PTPRG PTPRK PTTG1IP PXMP2 PYGL QPRT QSOX1 RAB3GAP1 RAB9A RABAC1 RACGAP1 RAD51AP1 RAD51C RAD9A RAI14 RALGAPA1 RALY RAN RANBP10 RANGAP1 RAPGEF6 RBL1 RBM14 RBM15 RCN1 REV1 RFC2 RFC4 RFC5 RGN RGS19 RGS20 RGS3 RHOBTB1 RHOQ RIDA RIOX1 RIPK2 RITA1 RMDN3 RNASEH2A RNASET2 RNF103 RNF114 RNF220 RNF43 ROBO1 ROGDI RORA RPA1 RPA2 RPL36A RPS6KB1 RRAD RRAGA RRAS RREB1 RRM1 RRM2 RSL1D1 RSU1 RTF1 RTL10 RYBP S100A11 SAA4 SAC3D1 SACM1L SAE1 SALL2 SARAF SAXO6 SCAF8 SCARB2 SCD SCGN SCMH1 SCN1A SCO2 SCP2 SDC4 SDCBP SDF2 SEC23B SEC24A SELENOP SELENOT SERBP1 SERPINA7 SERPINB8 SESN1 SETD2 SFN SFT2D2 SGPP1 SH3BGRL3 SH3BP4 SHC2 SIRT1 SIRT5 SKP2 SLC12A2 SLC17A2 SLC19A2 SLC1A4 SLC20A1 SLC25A15 SLC25A20 SLC2A2 SLC2A4RG SLC2A9 SLC30A10 SLC30A9 SLC31A1 SLC37A4 SLC39A4 SLC43A1 SLC47A1 SLC6A14 SLC75A1 SLC7A2 SLC7A9 SLC9A6 SMARCA2 SMARCD2 SMC1A SMC4 SMC6 SMO SMYD3 SMYD5 SNRNP25 SNRPC SNRPD2 SNX17 SNX5 SORD SORL1 SOX12 SOX5 SPAG5 SPATA20 SPDL1 SPG11 SPG7 SPHK1 SPIN1 SPON2 SPRY1 SPTBN1 SQOR SRC SRP19 SRPK1 SRSF1 SSR4 STARD7 STAT1 STAU2 STK24 STN1 STRN3 STXBP1 STXBP6 SUCLG1 SUCLG2 SULT1A1 SULT1A2 SUOX SUPT16H SUSD6 SYNGR2 TACO1 TAF15 TAF9 TAOK3 TARS1 TAT TBC1D31 TDP2 TEAD1 TFPI TGFA TGIF1 THUMPD1 THYN1 TIMELESS TK1 TLE4 TM4SF1 TM7SF2 TM7SF3 TM9SF1 TMC6 TMED2 TMED3 TMED5 TMEM106C TMEM135 TMEM147 TMEM177 TMEM50A TMEM59 TMPRSS3 TMX2 TNFAIP1 TNFRSF21 TNFSF10 TNFSF4 TNS1 TOMM70 TOPBP1 TOR3A TPBG TPP2 TPX2 TRAP1 TRIB1 TRIM25 TRIM37 TRIM8 TRIP13 TRMT5 TROAP TSC22D1 TSEN34 TSLIG2 TSPAN7 TSPYL1 TSR2 TTC23 TTC38 TTK TTR TUBB TUBB4B TUBB6 TUFT1 UBE2C UBE2D1 UBE3B UBIAD1 UBL3 UBP1 UBR7 UNG UPF3B UROS USP22 USP27X UXT VCL VIPAS39 VKORC1 VRK1 VTI1B WBP11 WDFY3 WDR33 WDR45 WDR59 WDR77 XPA XYLB YARS1 YWHAZ ZBTB17 ZC3H14 ZC4H2 ZDHHC4 ZFP69B ZNF106 ZNF268 ZNF43 ZNF574 ZNHIT3 ZWINT

Column: 1471-2164-12-128-S1.XLS-Category_D_interactive-Unnamed_1
Genes (451): AADAC ABHD10 ACOT13 ACOX2 ACSL5 ACTA1 ADH6 AGT AKAP12 AKIRIN1 AKR1B1 AKR1B10 AKR1D1 ALDH1A1 ALDH3A2 ALDH8A1 AMMECR1 ANG ANGPTL3 ANKRD1 ANKRD10 ANKRD17 ANXA3 AOPEP APOC3 APOF AQP9 ARG2 ARHGAP11A ARPC5 ARPC5L ASAP2 ASH2L ASNS ASPM ASRGL1 ASS1 ATP6V1D AURKA AVPI1 AZGP1 BAAT BAX BCL2A1 BEX1 BIRC3 BLCAP BMAL2 BNIP3L BUB1 C1R C1RL C1S C1orf115 C4BPA C4BPB C5 C5orf22 CACYBP CALCB CALCOCO2 CAP1 CAPN2 CAPRIN2 CAVIN1 CBLB CCDC47 CCDC86 CCL20 CCN1 CCPG1 CD47 CD58 CD81 CD9 CDA CDK2AP2 CEBPA CEBPB CENPF CEP76 CETN2 CFB CFI CHI3L1 CHIC2 CHPT1 CKAP4 CKS2 CLIC1 CMC2 COPB2 COX7B CPB2 CRBN CRELD2 CSF3 CSGALNACT1 CSGALNACT2 CTSA CTSH CX3CL1 CYB5A CYBC1 CYP1A1 CYP24A1 DAB2 DCUN1D1 DCXR DDAH1 DDIT4 DEPP1 DIO1 DLG3 DLG5 DNAJB1 DNAJB9 DNAJC12 DNMT1 DTX4 DUOX2 DUSP5 DYNC1I2 DYNLL1 EEF1E1 EFNA1 EGFR EIF3B ELL2 ELOVL2 ELP1 ENTPD5 EPB41L4B EPS8L3 ERCC1 F2RL1 FGA FGB FGFR4 FGG FHL2 FKBP14 FMO5 FN3KRP FOXN3 FST FTH1 FUT8 FYCO1 GAMT GAS1 GBP2 GCHFR GINS1 GJA1 GLOD4 GLRX3 GM2A GMPPA GNL3L GOT1 GPD1L GPN1 GPRC5C GPX2 GRB7 GSTA1 GSTA4 GSTO1 H2BC21 HABP2 HACD3 HAMP HEBP1 HEBP2 HEY1 HIF1A HK2 HMGA2 HMOX1 HNRNPH2 HOMER1 HOXD1 HP HPRT1 HSP90B1 HSPA5 HSPA6 HSPB1 HSPH1 HYOU1 IARS1 ID1 IFITM2 IFNAR1 IFNAR2 IFNGR1 IFNGR2 IGBP1 IGSF1 IL1R1 IL1R2 IL32 IL6R IMPA2 INPP1 INSR ISYNA1 KATNBL1 KDELR1 KPNA3 KRT19 LANCL1 LBP LCN2 LDLR LGALS1 LGALS2 LGALS3 LGALSL LIF LIPA LPCAT3 LPGAT1 LRRC1 LRRC8D LSS LY96 MANF MAP2K4 MAP3K8 MAP4K4 MAT1A MBNL1 MCTP1 ME1 MED20 MED28 MGST2 MGST3 MKLN1 MMP3 MOCOS MOSPD1 MPHOSPH10 MPZL2 MSRB1 MT1X MTTP MXRA8 MYH10 MYLK NAGK NAT8 NDC1 NDE1 NDUFC2 NDUFS4 NES NEU1 NFYC NGDN NIT2 NMI NOL11 NR0B2 NR1H4 NSF NTS NUPR1 NXF1 OPN3 OSBPL9 OSER1 P2RY6 PAH PCOLCE2 PCYT1B PDCD10 PDIA3 PDIA4 PDLIM5 PDPK1 PGRMC1 PHYH PI3 PIGC PIP5K1B PIPOX PKIG PLA2G2A PLAC8 PLAU PLCB1 PLEKHB1 PLOD2 PLPP3 PLSCR1 PLXNB1 PNO1 POLA1 POLR1D POLR2G PON3 PPL PPM1H PPP1R15A PPP1R3C PPP2R1B PPP2R3C PRDX2 PROX1 PSME2 PTAFR PTGES PTPN21 PTPN3 PTS PTX3 PYGB RAB22A RAB3B RAB3GAP1 RAB8B RAE1 RCL1 REG3A RESF1 RFK RGCC RHBDF2 RIOK3 RIT1 RNF144A RNF34 RNF8 RPS6KA3 RRAS2 S100A13 SCLY SCNN1A SDF2L1 SERPINA3 SERPINA5 SERPINB6 SERPINC1 SERPIND1 SERPING1 SERPINI1 SERTAD2 SGK1 SH3YL1 SIDT2 SLC11A2 SLC19A3 SLC23A2 SLC25A1 SLC27A2 SLC2A1 SLC2A6 SLC35B1 SLC35G2 SLC38A1 SLC43A3 SLC44A4 SLC6A4 SMC3 SMCO4 SMPDL3A SMURF1 SNX10 SNX3 SNX6 SOAT2 SOCS1 SOD2 SOWAHC SOX4 SPAG4 SPINK1 SPP1 SPRY2 SQSTM1 SSUH2 STAM STAR STBD1 STEAP1 STX3 SULT1E1 SVIL TAGLN TBC1D22A TBC1D9 TCEA1 TCEAL9 TENT5A TGFB1 TGFBR3 TIMP1 TIMP3 TKFC TM2D1 TM4SF5 TM9SF2 TMED9 TMEM258 TMEM45A TMSB10 TNFRSF12A TNFRSF9 TNIP1 TOMM34 TP53 TP53I3 TPD52L2 TPI1 TRAK1 TRAPPC12 TRIM15 TRIM33 TRIP10 TSG101 TST TUBG1 TYMS UBE2L6 UGGT1 UGT2B28 UPK3A USP39 UTRN VAMP8 VAPA VIM VNN1 VSNL1 VTN WASHC4 WSB2 WWTR1 XPO1 YAP1 YWHAH ZC3H12A ZNF189 ZNF280A ZNF281 ZNF410 ZSCAN9 ZWILCH
